Paper: PMC7403808
Gene lists read by software from the paper's tables and supplementary files (Rummagene). Names were converted to human gene symbols, whatever the organism studied; row order is not kept.

Column: mco-13-04-02096.nxml--PreOp
Caption: different time points and FFPE samples in 9 patients with BC across 26 genes (**Table IV**)  Overview of identified somatic pathogenic variants of genes in patients with BCGenePTENTP53PIK3CAAPCNot detectedBRAFKRAS
Genes (6): APC, BRAF, KRAS, PIK3CA, PTEN, TP53
